Paper: PMC3205961
Source: Rummagene, which extracts columns of genes from supplementary tables. Genes are given as human symbols even where the study used another organism, and not in the table's order.

Column: v1.xml-Table_2-Gene
Genes (116): HRG, CFHR2, HPX, SAA4, F12, BTD, ADAMTS13, HP, CD14, FN1, KNG1, C1QA, FLT4, TF, AMBP, SHBG, C4A, MST1, AHSG, C2, SERPINA5, NRP1, C4B, CSF1R, FGB, CNTN1, GP5, SERPINA7, C4BPB, LAMP2, LCN2, VNN1, AZGP1, ITIH1, VWF, DSG2, CPB2, A2M, C5, CFHR1, LGALS3BP, SERPIND1, CFH, FETUB, GP1BA, SERPINA6, SERPINA1, FBLN1, MMRN2, ITIH2, CPN2, VASN, ICAM1, GPLD1, A1BG, C4BPA, SERPINA4, AGT, LRG1, ATRN, HEG1, CD109, APOB, CDH5, KLKB1, MASP1, SERPINF2, C8A, CD163, FGG, CP, ICAM2, HYOU1, CD44, FCGBP, ITIH4, MMRN1, FCN3, BCHE, PI16, SERPINA3, C1S, PGLYRP2, PLTP, TNC, TNXB, SERPINC1, CR2, PLXDC2, APOH, CFI, SERPING1, SERPINF1, F11, AFM, PTGDS, CNDP1, SELL, PON1, HGFAC, NBL1, SELENOP, VTN, F5, F2, CHL1, CRISP3, CFB, ECM1, TIMP1, C9, CFP, C1RL, PSAP, LUM, CLU
